Paper: PMC6658998
Source: Rummagene, which extracts columns of genes from supplementary tables. Genes are given as human symbols even where the study used another organism, and not in the table's order.

Column: main.nxml--NOX_enzyme
Caption: dried milk diluted in PBS-Tween 0.1%, the membranes were incubated with indicated antibodies (see **Table 1**)  Antibodies used in for NOX detection by Western blot in NOX expressing cell linesNOX1NOX2NOX4NOX5DUOX1DUOX2
Genes (6): CYBB, DUOX1, DUOX2, NOX1, NOX4, NOX5
